Source: Rummagene, which extracts columns of genes from supplementary tables. Genes are given as human symbols even where the study used another organism, and not in the table's order.

Genes (64): AK2, ASAP1, ATP2B1, B3GALT4, C6orf62, C9orf78, CA2, CCDC59, CEBPG, COL11A2, CYC1, DCUN1D1, DNAJA4, DNAJC4, DNM1L, DPAGT1, DYNLL1, EHD4, EIF1, FEM1B, FGL2, FYRD1, GALNT1, GID4, GRAMD1A, GSDMC, GTF3C1, JMJD1C, KCNH7, KGD4, LRFN1, MAP3K2, MBD2, MCTP2, MLPH, MRPS15, NDUFB10, PHF20, PMF1, PPTC7, RAB18, RBP7, RHOBTB3, RNF14, SEC62, SF3B6, SKP1, SWT1, SYT6, TALDO1, TBCD, TMF1, TPGS2, TRAF1, TRAK2, TRIM10, TTC39C, TUBA4B, VASH1, WHAMM, WNK1, ZCRB1, ZNF281, ZNF326
Column: jem2042131.nxml--Gene_symbol
Caption: all other diseases compared with their corresponding healthy control groups (Fig. 3 B and **Table II**)  Best classifiers distinguishing SoJIA patients from infectious diseases, SLE, and PAPAFEM1BTRAF1PMF1COL11A2GALNT1B3GALT4CA2DPAGT1AK2aDNCL1TUBA4SF3B14MADP-1aWNK1MAP3K2SUI1MRPS36MRPS15aTBCDDNAJA4DNAJC4aMBD2KCNH7JMJD1CCEBPGTMF1ZNF281PHF20GTF3C1CYC1ALS2CR3CLIC-2aATP2B1MLPHRAB18TLOC1aDNM1LRBP7SYT6SKP1ARNF14TRIM10WNK1aC18orf10aMGC21416—C9orf78FLJ10579RP42HSPC128C6orf62NDUFB10C1orf26KIAA1533TALDO1RHOBTB3TA-PP2CTBRG1FLJ32499FGL2C17orf39WHDC1aEHD4FLJ10979LOC345462VASH1aC18orf17aLRFN1psiTPTE22MLZEZNF326KIAA1002DDEF1FLJ43654LOC157697UBB 3′ UTRaMCTP2

Paper: PMC2118700
